Paper: PMC13571937
Gene lists read by software from the paper's tables and supplementary files (Rummagene). Names were converted to human gene symbols, whatever the organism studied; row order is not kept.

Column: mmc1.docx-0-Gene
Genes (9): POU5F1, GUSB, GAPDH, NTS, ACTB, BASP1, DLC1, CCN5, B2M
